Paper: PMC10806268 (part 130 of 167)
Source: Rummagene, which extracts columns of genes from supplementary tables. Genes are given as human symbols even where the study used another organism, and not in the table's order.

Column: mmc5.xlsx-h_all_v2022_1_Hs_symbols-Unnamed_624
Genes (283): ACTL6A, ACTN4, AKIRIN2, ANAPC5, AP1S2, APBA1, APH1A, APOD, APOH, ATM, ATP5F1A, ATP6V0A1, ATXN3, B4GALT6, BARD1, BCL2, BCL3, BMP4, BOD1L2, BPI, BRAF, BRD2, BRWD1, BST2, BTG4, BTNL2, C1QC, CA1, CACNA1F, CACNA1S, CACNB4, CACNG8, CALM2, CAPN6, CCDC88A, CCL15, CCL19, CCL21, CCL5, CCN1, CD14, CD1D, CD209, CD248, CDC42, CDC7, CEACAM19, CENPS, CEP85L, CGN, CHST15, CIMIP2B, CLEC4D, CPLX4, CRIM1, CSNK2B, CYP26C1, CYTH2, DARS2, DCAF7, DND1, E2F8, EIF4ENIF1, F11R, FANCI, FAR1, FBXL15, FZD5, GAB2, GCLC, GDF15, GMNN, GNPTG, GOLPH3, GOPC, GPIHBP1, GRB2, GRIA3, GRIN1, GRPR, GSTP1, GTF3C3, GUCY2F, H1-0, H2AX, HACE1, HASPIN, HCFC1, HDAC2, HEPH, HES1, HES5, HNF4G, HOXB3, HP, HSPA5, HTR1D, HTR2B, HTT, ICAM1, IDH1, IFT52, IGSF21, IL11, IL15RA, IL2, IL33, IL4R, ING1, INHBB, INSR, IRF7, IST1, ITGAE, ITGB3, ITSN2, JAK1, JAM2, KCNN2, KCNQ4, KCTD1, KCTD17, KL, KNDC1, LARGE1, LIAT1, LIN7A, LMO7, LOX, LRP2, LRP4, LUC7L2, LYN, MAGED1, MAP1S, MAP2K4, MAP7, MAPK13, MCEE, MECP2, MED28, MKKS, MMP12, MN1, MORC4, MRPL22, MRPL4, MRPL58, MRPS17, MYCL, MYO1H, MYO5C, NCKAP1L, NDEL1, NDST1, NDUFA10, NEUROD2, NF2, NFATC1, NFKB2, NGRN, NKTR, NMBR, NPC1, NPY1R, NR4A2, NSUN4, NSUN5, NUSAP1, OAS3, OR13D1, OR1J1, OR2AG1, OR4A15, OXSR1, P2RY1, P2RY4, P2RY6, PARL, PCGF2, PDCD1LG2, PDE1B, PDGFRA, PHB1, PHEX, PKD1, PLA2G6, PLOD2, PLXNA3, PNPLA2, POLR2I, PPP1R10, PPP3CA, PRAMEF9, PRKCZ, PRKN, PRKRIP1, PSMA2, PSMB6, PSMC2, PSMC5, PSMD4, PTGDS, PTK2, PTX3, QRFP, RAB41, RAB4A, RAC2, RAP1A, RAX, RBBP7, RBP4, REG4, RELB, RHBG, RHOD, RNF111, RPL10, RPL18, RPS20, RPTOR, SDC1, SFN, SHC1, SHMT1, SKP1, SLC11A1, SLC1A6, SLC25A40, SLC35B2, SLC39A10, SLC8A1, SLC9A4, SMAD3, SMAD4, SMARCD1, SOX9, SPRED3, SPTB, SRF, SSTR2, STARD9, STYX, TAF11L2, TAF1D, TALDO1, TBX3, TCAP, TLK1, TMEM67, TOMM70, TRIM21, TRIM49D2, TRIM5, TRPC3, TRPM4, TRPV2, TSPEAR, TSSK3, TUBB3, TUFM, TYW1, UBE2J1, UCN, UGT1A1, UGT1A6, UNC5A, USP29, VCAM1, VPS16, VPS53, VSX2, WDR41, WEE1, WNK4, WNT1, WNT11, WNT3A, YBX1, ZBTB48, ZNF697, ZNF808

Column: mmc5.xlsx-h_all_v2022_1_Hs_symbols-Unnamed_625
Genes (277): ACP4, ACTL6A, ADGRB1, AHI1, ALKAL1, AMTN, ANAPC7, ANGPTL4, AP2M1, APOA1, APOH, AR, ARHGEF10L, ATP13A1, ATP2A3, ATP6AP1, ATP6V1B2, AVPR1A, B4GALT5, BAD, BAIAP2L1, BAX, BBS4, BCAN, BCKDHB, BCL2, BLOC1S3, BRAF, BRCA2, BRPF1, C1R, C2CD2L, C8A, CA2, CACNA2D1, CACNG1, CACNG7, CALR, CAMK2D, CAV1, CCDC28B, CCL16, CCL21, CCL8, CCNE1, CD1E, CD276, CDC45, CDK5RAP2, CFC1B, CLEC4D, CLEC4G, CNNM2, COPS8, CTDSP1, CUL7, CYP27C1, DCTN1, DDX60, DGAT2L6, DHDH, DIXDC1, DPF1, DRC11, DROSHA, EIF3L, ERBIN, ERO1A, ERRFI1, FBXO31, FCF1, FFAR1, FGF23, FIS1, FZD9, GOLGA6A, GPC1, GRIA4, GRIN2A, GRN, GSN, GTF2H1, GTF2H2C_2, GUK1, H1-2, HCAR2, HCK, HCRT, HDGF, HEXB, HIF1A, HLA-DRB1, HOXA5, HOXB4, HPGD, HSP90AA1, HSPA5, HTR1E, IFIT1, IFNE, IGF1, IL12A, IL16, IL23A, IL3, IL5, ILDR2, INHBC, INSIG1, INSRR, IQGAP1, ITGAL, ITGB5, JAK2, KCNN3, KIF14, KIF20B, KIF2A, KIF4B, KREMEN1, KRTAP2-3, KSR2, LDHA, LMO2, LNPEP, LRP1, LRP4, LRP6, LRRC4, LRRC8A, LYPD8, MAPK11, MAPKAPK3, MBTD1, MCOLN3, MEF2A, MIB1, MINK1, MIS12, MKI67, MNDA, MOB1A, MPO, MSN, MYCN, MYPOP, NANOS3, NCKAP1L, NDUFB1, NEUROG1, NFATC2, NFATC4, NIPAL3, NKG7, NNAT, NODAL, NOG, NOXA1, NPY2R, NR1D1, NTRK2, NUDT15, OGT, ONECUT1, OPRD1, OR10W1, OR1B1, OR4C16, OSM, OTOP3, P2RY6, PARN, PDE2A, PDGFA, PEBP1, PGAP4, PICALM, PIGQ, PIK3CA, PKD2, PLOD3, PNPO, POLR2K, PPFIA4, PPP3CA, PRAM1, PRAMEF10, PROK2, PRR19, PSEN1, PSMA3, PSMA5, PSMB4, PSMB7, PTGER1, PTK6, PTPN1, RAB5B, RAF1, RARA, RBMX2, REEP2, REL, RILPL1, RNASEL, RPL18A, RPL39, RPS14, RPS27L, RPS6KA3, RTN4, RUNX2, RYK, SAP130, SAR1B, SDC1, SEMA5A, SFPQ, SHH, SHMT2, SKIC8, SKP2, SLC1A7, SLC25A20, SLC30A10, SLC30A2, SLC35D3, SLC47A2, SLC6A5, SLC8A3, SLF2, SMAD4, SMAD7, SMARCA2, SMARCD2, SMC3, SNIP1, SPARCL1, SPTBN1, SRC, SSTR3, SUPT5H, SV2A, SVIL, SYNJ2BP, TAOK2, TBC1D14, TBC1D7, TBX20, TIMM29, TPST2, TRAPPC4, TRIM27, TRIP10, TRMT10A, TRPC4, TUBB8, TWSG1, UBAC2, UGT1A3, UGT1A5, UQCC6, USP3, USP9X, VASH2, VDAC1, WDR35, WNK2, WNT10B, WNT3, WNT9B, XDH, YTHDF2, ZCCHC3, ZNF547, ZNF568, ZNF888

Column: mmc5.xlsx-h_all_v2022_1_Hs_symbols-Unnamed_626
Genes (276): ACTL6B, ADGRV1, ADRB3, ALG5, ANXA4, APBA2, APOC1, APOE, APP, ARID1A, ARL2, ARRB2, ASPN, ASPNAT, ATF7IP, ATP2C2, ATP5F1B, ATP5F1E, ATP5MK, ATP6V0C, ATP7A, AXIN1, AZGP1, B2M, BARX1, BCL2L1, BCL3, BMP2, BMP7, BRAF, BRD2, CA3, CACNB1, CACNG6, CALCA, CALM1, CALM3, CARTPT, CASR, CCL17, CCNB2, CCND1, CCNF, CD177, CD2, CD22, CD44, CD9, CDC45, CDK1, CDK10, CFAP20, CHAC2, CHD9, CPNE6, CPNE7, CXCL11, CXCL12, DCHS1, DDA1, DERL3, DNAJA3, DYNLL2, EGFL7, ELAPOR1, EZR, FBXL12, FBXW7, FCN3, FFAR3, FFAR4, FGF23, FIGLA, FMN1, FSD1, FURIN, GALNT5, GCLM, GDF6, GEMIN7, GFI1B, GMIP, GNPAT, GPI, GRID1, GRIN2B, GSTP1, GTF2H3, H1-0, HAPLN4, HCAR2, HCLS1, HDAC7, HES5, HFE, HLF, HNRNPAB, HOXB5, HRH1, HSD17B7, HSP90AA1, HSP90AB1, HTR1F, HTR2A, HTT, ICAM1, ICAM2, IFIT3, IFITM1, IFNA14, IFT22, IGF1, IHH, IL12B, IL17A, IL4, IL6, INHBE, IRAK4, ISL1, ITGA5, ITGA6, ITGAM, ITPKA, JAK3, JPH2, KCNAB1, KCNN4, KIF3C, KLHL4, KLHL42, KRT76, LCK, LCMT1, LDHB, LGR4, LIN28B, LOX, LSP1, LTA, LYAR, MAK, MAPK3, MAPKAP1, MAVS, MEF2C, METTL17, MLLT1, MMGT1, MMRN2, MOV10, MPV17, MRPS7, MST1R, MYF5, MYOCD, MZT1, NANOS2, NCF1, NDFIP1, NDUFB2, NECTIN2, NF1, NFATC1, NFATC3, NFIB, NHERF1, NME2, NOS2, NOS3, NR1H2, NUAK2, OPRK1, OR13H1, OR5D13, OTUD7B, OTX1, P2RY11, PAX2, PCM1, PDLIM4, PELI1, PIK3CB, PLEKHG4, PLG, POLB, POLR2L, PPARD, PPFIA2, PPP2R1A, PPP3CB, PRM3, PRR5, PRSS1, PSMA4, PSMC6, PSMD9, PTAFR, PTGER2, PTGIR, PTK2, PTPA, PTPN2, PXDN, RAB17, RAB6A, RALA, RARRES2, RAX, RELA, RERGL, RGCC, RHOU, RND2, RNF122, ROS1, RPL19, RPS27L, RREB1, RTP4, RWDD1, RXRG, S100A12, SDC1, SDC2, SELENON, SERINC2, SF3B6, SIRT6, SLC11A2, SLC23A2, SLC28A2, SLC2A1, SLC30A3, SLC36A4, SLC6A18, SMARCA4, SMARCD3, SMG5, SOX8, SPAG9, SPCS3, SPOUT1, SPTBN2, SSTR4, STAT5B, STX1A, STX7, SUPV3L1, SV2A, SYNGAP1, TAB3, TACR1, TAOK1, TBC1D23, TMEM242, TP53BP1, TRPC5, TRPM7, UBE2K, UEVLD, UGT1A9, USP17L1, VGF, VPS13D, WDR54, WDR62, WNT5A, WT1, XDH, ZC3H6, ZEB1, ZIK1, ZNF655, ZNF761, ZSWIM4

Column: mmc5.xlsx-h_all_v2022_1_Hs_symbols-Unnamed_627
Genes (277): AASDHPPT, ABHD14B, ACADM, ACSS1, ACTC1, ACTN4, ACVR2B, ADGRE2, ADIPOQ, AHNAK, AP1AR, AP2A2, APC, APLP1, APOE, APPL2, ARNT, ARTN, ATOX1, ATP6V0A4, AVPR1B, AXL, BBS2, BCL6, BLNK, BMP7, BTG1, C1S, CAMK2G, CAMK4, CAPZB, CASP2, CAV1, CAV2, CC2D2A, CCDC134, CCL18, CCNG1, CD163, CD3D, CDC42, CELSR1, CHMP1B, CHRD, CNOT7, CNR2, CPLANE2, CRLS1, CXCR4, CYP11B2, CYRIB, DRAM1, DTNBP1, DUOXA2, DUSP29, DYNC1LI1, EPCAM, EPG5, EVL, F5, FAM13B, FAS, FFAR4, FNIP2, FSCB, FZD9, GATC, GID4, GJA5, GJC2, GPER1, GPLD1, GPR137, GPR149, GPR84, GRID2, GTF2H4, H1-3, HAS1, HEG1, HELLS, HEXA, HK1, HMGB1, HNRNPD, HOOK1, HOXB6, HPGDS, HRH2, HSP90AB1, HTR2A, HTR2B, ICAM3, IFI27, IFNG, IL13, IL18, IL5, IL6R, IMPACT, INIP, INS, IRF8, IRS1, IRS2, ITGAV, ITGB2, JAK2, KARS1, KCNAB1, KCNK2, KCNQ1, KIF3B, KIF5A, KRT84, LCP2, LDB1, LDHC, LEF1, LMOD3, LRP1, LY6H, MACROH2A1, MAP1A, MAP2K1, MCOLN1, MCTS1, MEIS2, MMS19, MNDA, MOAP1, MPO, MRC1, MRPL14, MTTP, MYDGF, MYF6, NABP2, NCK1, NCOR1, NDEL1, NDNF, NDUFA13, NDUFB3, NEURL1, NF2, NFATC2, NFATC4, NGFR, NIPAL4, NLRP2, NMT1, NOS3, NPY, NPY5R, NR1H4, NRGN, NSUN2, NUDT18, NUP43, OPRL1, OR13G1, OR2AE1, OR8U3, ORM2, OTX2, P2RY8, PALS1, PAX5, PCARE, PDE4A, PDE6B, PDE6C, PELI1, PIGA, PIK3CG, PLAAT4, PLS1, POU2F1, PPARA, PPFIA1, PPIL1, PPM1A, PPP2R5A, PRKAA1, PRRT1, PRSS12, PSEN1, PSMA5, PSMB10, PSMB8, PTCD2, PTGFR, PTK6, PTP4A1, RAB13, RAB7B, RABEP1, RAD23B, RALB, RANBP17, RBM12B, RBP4, RELB, RESF1, RGS2, ROM1, RPL21, RPS6, RRM2B, RTCB, RXRA, SCG3, SDC4, SEPTIN7, SERPINB3, SERPINE1, SH3GLB1, SLA2, SLC12A2, SLC12A6, SLC26A11, SLC28A1, SLC2A2, SLC30A4, SLC66A1, SLC6A18, SLN, SMAD7, SMARCB1, SMARCE1, SNAP29, SOX18, SPAG11A, SRC, SRGAP3, STATH, STK3, STK4, STXBP3, SYT10, TAF1, TBC1D26, TBCD, TDP1, TERT, THOC2, TNIP2, TPST1, TRPC6, TRPV1, TRPV4, TRRAP, TSLP, TYMS, UAP1L1, UBXN8, UGGT1, USP35, UTP18, UTRN, VAV2, VIM, VWC2L, WDR35, WDR41, WDR46, WDR91, WNT7A, XCL1, XDH, XPO1, YTHDF2, ZCCHC17, ZFAND6, ZNF470, ZNF776

Column: mmc5.xlsx-h_all_v2022_1_Hs_symbols-Unnamed_628
Genes (278): ABCC1, ABHD5, ACTC1, ACTN4, ADGRB1, ADIPOQ, ADISSP, ADM2, AKR1D1, ALOXE3, AMBRA1, ANO7, ANXA9, AP1AR, APEX1, APLP1, APLP2, APOD, APPL2, ATL2, ATP8B4, AXIN1, BAD, BBS4, BCL2, BCL2L14, BEND3, BMPR1A, BTK, C2, CACNA1S, CALR, CAMK2B, CARD10, CATSPERB, CAV3, CC2D2A, CCL19, CCNG2, CD2, CD209, CD3E, CD3G, CDH1, CEACAM1, CEMIP, CHMP3, CHMP4A, CHMP7, CLDN18, COPS2, COX7A2L, CPEB1, CROT, CX3CL1, DAGLA, DCDC2, DDX25, DGAT2, DHFR, DNAJB13, DNAJB14, DOCK8, DPH5, DPYSL5, DSCC1, DUOX2, DUSP26, E2F4, EDARADD, EEF2K, EGLN1, EIF2AK3, EIF6, ELOC, ELOVL6, EVL, EXD2, FFAR4, GET3, GJC2, GLDC, GPM6B, GPR42, GRXCR1, H1-4, HACD3, HAS2, HAUS3, HCN1, HEXB, HGF, HLA-A, HMGB2, HNRNPK, HORMAD1, HOXB7, HRAS, HTR2B, HTR2C, ICAM4, IDO1, IGF1R, IGF2R, IL15, IL1A, IL6, IL6ST, INO80D, INS-IGF2, ITGA1, ITGAX, ITGB1, JAGN1, JAM2, JMJD8, KCNQ2, KIF5B, KIF7, KRT82, LAPTM4B, LAPTM5, LDLR, LIG3, LILRA5, LIME1, LPP, LRIT3, LRP2, LRRC47, LRRC4B, LTBP3, LYN, M6PR, MACROD1, MAGEA2, MAP1B, MAP2K2, MBD3, MEN1, MICA, MICAL2, MRC1, MRPS2, MRPS26, MUC1, NCBP2L, NCKAP1L, NCOA1, NCOR1, NDST3, NDUFB4, NFATC2, NFE2L2, NFIA, NIPAL4, NKX2-2, NNMT, NOTCH1, NOTCH2, NPLOC4, NR1I3, NTSR1, NUCB2, NUF2, OPRM1, OR4F16, OR51F1, ORM1, P2RY1, PARP10, PAX6, PCNA, PCYOX1L, PDC, PDE4B, PDGFC, PDGFRB, PI4K2B, PIGC, PIN1, PINK1, PKP4, PLVAP, PLXNA3, POLR3D, PPP2R5D, PPP6R3, PRKCD, PRNP, PRSS2, PSEN2, PSMA6, PSMB8, PTEN, PTPN6, PUM1, RAB27A, RAB4B, RAD51C, RAP1A, RB1, RCVRN, RFT1, RGMA, RGS4, RILPL1, RNF212, ROCK1, RORA, RPA1, RPL22, RPS6KA2, S100A14, SALL1, SCARF1, SCO2, SDCBP, SEC22B, SEPTIN14, SERPINB2, SFRP1, SLC25A31, SLC25A46, SLC2A3, SLC39A10, SLC45A2, SLC6A16, SLC9A9, SLPI, SLTM, SMARCC1, SMPD1, SNAI1, STAC2, STAM, STAMBPL1, STING1, STK4, STX3, SUMO4, SYNJ1, SYT1, TAF9, TAOK1, TBL1XR1, TECTB, TEK, TGFB1, TMEM119, TMEM38A, TMEM53, TNFSF11, TRPM2, TRRAP, TSSK4, UBA52, UBE2J1, UGT1A4, UPF1, USP29, UTS2B, VDR, VWC2L, WAS, WASF2, WASHC5, WNT4, WNT7B, ZC4H2, ZDHHC1, ZFHX3, ZFP36, ZFP69, ZG16, ZMIZ1, ZNF749, ZSCAN1

Column: mmc5.xlsx-h_all_v2022_1_Hs_symbols-Unnamed_629
Genes (279): ABCG5, ACSM2B, ACSM4, ACTL6A, ADAMTS3, ALOX12B, ALS2, ANGPTL3, ANKRD27, ANXA5, APH1A, APLP2, APOA4, APP, AQP11, ARHGEF2, ARR3, ARRDC3, ASB7, ATAD5, ATP9B, AVPR1B, AXIN2, BABAM1, BAD, BBS4, BCAT1, BCL2, BCL2L1, BCL6, BEX4, BIRC7, BMP6, BMPR2, BSND, C3, CALCR, CALD1, CALN1, CALY, CAPN3, CARMIL1, CCL20, CCL5, CCNH, CCR2, CD3G, CDC6, CDC7, CDK5RAP1, CEMIP, CER1, CIITA, CLDND1, CLN6, CNEP1R1, CNOT6, CNOT7, CNTNAP1, COG7, CXCL12, DCDC2, DENND4B, DPY30, DUSP29, EHD4, EIF2AK2, EIF4A3, ELOB, ENPP2, ENPP7, FAS, FBXL15, FBXL19, FBXW7, FEZF1, FFAR2, FZR1, GARIN1A, GINS2, GPR142, GPR143, GPR68, GRIK1, GRM7, GUCY2C, H1-5, HAS3, HCN1, HES1, HFE, HIPK2, HLA-B, HMGN1, HNRNPU, HOXB8, HRH1, HS2ST1, HTR2C, HTR3B, HTR6, HYCC1, ID1, IFI27, IFIT1B, IFT80, IGF1, IL18, IL1B, IL1R2, IL6R, IL7, ING1, INSL3, IRGM, ITGA2, ITGB1, ITGB3, JAK2, JKAMP, KCNH6, KCNK4, KCNQ3, KIF4B, KIF5C, KIRREL1, KMT5A, KPNA4, KRT77, LARS1, LEP, LGALS3, LIG4, LIMA1, LPL, LRP1, LTA4H, LTF, MAGOH, MAP2, MAP2K1, MAP3K7, MED11, METTL8, MEX3B, MIB1, MRPS24, MUL1, MUSK, MYOD1, NCAPG2, NCF1, NCKIPSD, NCOR2, NDUFB5, NEUROG3, NFATC3, NFATC4, NGFR, NIPAL3, NKX3-1, NLGN2, NOMO3, NOS1, NOXO1, NRG1, NUP88, OR2B3, OR8B4, PAK2, PARD6A, PARG, PARL, PCSK5, PDCD5, PDK1, PID1, PIGF, PKD1, PLXNA2, PLXNA4, PMFBP1, PNP, POLR3B, POR, PPARG, PRKAA2, PRKAG2, PRKCG, PRKDC, PRKRIP1, PRSS3, PSAPL1, PSG1, PSMA7, PSMB9, PSME3IP1, PTGER4, PTH, PTPA, PTPN1, PTPN11, RAB24, RAB27B, RAP1B, RARA, RBM4, RELA, RHNO1, RORC, ROS1, RPA2, RPL23A, RPLP2, RPS3, RPS6KB1, SANBR, SARS1, SCEL, SDC1, SEC13, SEMA3G, SFRP4, SKIC2, SLC1A1, SLC25A5, SLC29A3, SLC35C1, SLC39A10, SLC3A1, SLC4A10, SLC67A1, SMARCC2, SMPD1, SNX3, SOCS1, SOD1, SOD2, SPAG1, SPRY4, ST6GALNAC4, ST8SIA5, STAR, STK11, STRADB, STX4, SYAP1, SYNJ2, TACC1, TAFA2, TBC1D3, TECTA, TESK1, TFAP2A, TIAL1, TICAM2, TMEM204, TPTE2, TRAPPC12, TRIML1, TRIR, TTLL6, UBB, UGT1A1, UTP11, VKORC1, VPS11, VPS16, VPS28, VSX1, WDR77, WIPF1, WNT7A, WT1, XK, ZFYVE9, ZNF324B, ZNF506, ZNF780A

Column: mmc5.xlsx-h_all_v2022_1_Hs_symbols-Unnamed_630
Genes (277): ABCG8, ACD, ACTN1, ADPGK, ALKAL1, ALKBH1, ALOX15B, ANXA6, AP5S1, APOA4, APOBEC4, APOC2, APOE, ARCN1, ARHGAP12, ARID1A, ATP5F1C, ATP7A, BCL2, BCORL1, BCR, BMAL1, BMP8A, BRCA1, BRCC3, BST1, BTC, C1QL4, C1QTNF9, CACNA2D1, CAMK2A, CAPRIN1, CAPZA2, CCDC102B, CCL19, CCL21, CCNT1, CD55, CDA, CDKL1, CEP126, CEP97, CHMP1A, CHMP5, CLIP2, COQ8B, CREB3L3, CTSK, DERL1, DMRT3, DRC3, ECHDC3, EHD3, EIF6, ELOB, FBF1, FBXL7, FER1L6, FOXRED2, FTO, FZD1, GDF15, GEMIN6, GJC3, GLRA3, GPR4, GRIA1, GRIK2, GRINA, GUCY2F, H1-6, HACD1, HCK, HDAC8, HES5, HGF, HGS, HINT2, HLA-C, HMGA1, HOXB9, HRH2, HSD3B1, HSPA1A, HTR3A, IAPP, ID1, ID2, IDE, IFNA10, IFNA13, IFNGR2, IFT80, IGFBP7, IKBKB, IL2, IL33R, IL6R, IL6ST, IL7R, ILK, ING2, INSL5, ITGA2B, ITGB2, JPH3, JUN, KCNAB2, KIF5A, KIFC3, KLHL21, KLHL8, LAMTOR1, LCMT1, LEPR, LGMN, LIMS2, LOXL3, LRP1, LSM7, LTBP4, LYN, MAD1L1, MAN1A1, MAP2K2, MAP4, MARCKS, MAST4, MCAT, MED11, MITF, MRPL23, MRPS15, MYH9, MYOG, NAPB, NDUFB6, NEK8, NEXN, NFATC4, NFE2L2, NINJ1, NKX6-1, NLE1, NLN, NOP53, NOS2, NPM1, NTRK1, NUP155, NUP98, OGDH, OPN4, OPRD1, OR1B1, OR2J1, OXT, PALM, PANK2, PCNA, PDE4C, PDIA3, PDK3, PDPK1, PEF1, PHIP, PIGG, PIGH, PIGT, PIK3R4, PJA2, PKD2, PLA2G2E, PLXNA3, PPARA, PPP1R11, PPP2R5B, PPP3CA, PRKG1, PRKN, PRKX, PRPF40A, PSG1, PSMB1, PSMB10, PTAFR, PTCH1, PTGS2, PTK7, PTPN1, PTPN2, PYCR2, PZP, RAB14, RAB33A, RAB34, RAB5C, RAB6B, RAB7B, RAD9A, RAP1GDS1, RB1, RBM38, REN, RFX2, RGMA, RMDN1, RNASE13, RPL11, RPL26, RPL26L1, RTL8B, S100A13, SAV1, SBF1, SDC4, SELENON, SELENOT, SEMA3E, SEPTIN5, SF1, SLC24A1, SLC2A4, SLC3A2, SLIT2, SLX1B, SMARCD1, SMO, SNCB, SNX16, SORL1, SOX4, SOX8, SPDL1, SPDYE1, SPOCK3, SQSTM1, SRSF4, STING1, STRA8, STX17, SULT1E1, TAF1, TAOK3, TAS2R42, TBC1D2, TF, TFAP2B, TGFBI, TLX1, TMEM208, TMPRSS3, TNC, TNF, TNFRSF12A, TRAF2, TRIAP1, TRIM11, TRIM27, TXN, UBC, UGT1A3, ULK1, USP7, USP9X, VAMP8, VEPH1, VEZF1, VPS35, YWHAG, YWHAH, ZACN, ZNF304, ZNF575, ZNF749, ZP4, ZW10

Column: mmc5.xlsx-h_all_v2022_1_Hs_symbols-Unnamed_631
Genes (274): AARS2, ABHD1, ADAMTS9, APOA2, APOBEC3C, APP, APPL2, ARID4A, ARRB2, ASCL1, ATF1, B2M, BAD, BCAR1, BCL9L, BCS1L, BOC, BOK, BORA, BRCA2, BRINP3, BUB1B, C10orf88, CACNB1, CALM1, CAPZA3, CARMIL1, CAT, CC2D2A, CCL21, CCL22, CCN1, CCNA2, CCNJL, CCNT2, CCR5, CD151, CDC20, CDK5R1, CEP126, CHML, CHMP5, CISD2, CLEC4G, CNOT11, CPSF7, CRACR2A, CRTAM, CXCL8, DACT1, DDA1, DDR1, DDR2, DHX16, DPH5, DSEL, EDA2R, EHD2, EIF2AK4, EPCAM, ERCC6L2, ERI3, FASLG, FBXL15, FBXL18, FCER1G, FIG4, FMN2, FOXP3, FSD1, FTMT, FZD7, GHRL, GIMAP5, GPR141, GRAMD1B, GRIA2, GRSF1, GTSE1, GUK1, GZMB, H2AC8, HASPIN, HES1, HES5, HIF1A, HLA-DPA1, HOMER1, HOXC4, HRH1, HSD3B2, HTT, HYAL2, ICAM1, ID2, ID3, IDH1, IFNA17, IGF1R, IL1A, IL1B, IL7, INCENP, INHA, INSL6, INTS7, ITGA3, ITGB3, ITPKA, JUP, KCNAB3, KCNIP3, KIF17, KIF5B, KLC1, KLHL25, KMO, L1CAM, LBH, LGALS3, LHX2, LIMS2, LIN52, LMO7, LRP2, LSM8, LYN, MANBA, MAP2K3, MAP6, MAPK1, MARCHF4, MCOLN1, MOGAT3, MRNIP, MRPS11, MRTO4, MXI1, MYH10, MYO6, NDUFAF5, NDUFB7, NFE2, NFIB, NKX3-1, NME2, NME7, NPHS2, NR4A1, NRG1, NRL, NRP1, NSMCE2, NTF3, NTN3, NWD1, ODAD4, OPRK1, OR1S1, OR2J3, OR6N2, OSBP, OSMR, OSTN, OXTR, PALS1, PAX2, PDE4D, PDGFRA, PDPK1, PEAK3, PEF1, PHAX, PICALM, PICK1, PIDD1, PIH1D1, PIK3C2A, PIP4K2C, PKDCC, PLA2G1B, PLD6, PPARD, PPM1A, PPP3CA, PRKCA, PRKCQ, PRKN, PRM3, PRORP, PSMC1, PTEN, PTK2, PTPN11, PTPN6, PYCARD, RAB9A, RAC1, RAD17, RASSF5, REG3A, REST, RETSAT, RGS4, RIPPLY3, RNF6, RPL24, RPS6KA1, RSPO2, SAA1, SAP30L, SATB1, SBDS, SDCBP, SDK2, SEPTIN4, SERPINA1, SETD2, SHANK1, SHANK3, SIAH2, SLC10A2, SLC17A9, SLC38A1, SLC46A2, SLC4A1, SLCO4C1, SMAD3, SMARCD2, SNCA, SOX2, SP5, SRSF5, STRADB, STX3, STX7, SYK, SYT3, TAL2, TDP2, TFAP4, TGFB2, TGFB3, TGM3, TLX2, TMBIM1, TMPRSS11E, TNC, TNFRSF4, TNFSF14, TP53, TPGS1, TRAF6, TRPV4, TSPO, TTYH1, TUBB8, TXNRD1, UBQLN4, UCHL5, UCK1, UCP1, UPF1, USP20, USP44, VIPAS39, VPS33A, VPS35, YES1, YWHAH, ZC3H12A, ZDHHC2, ZFP37, ZNF283

Column: mmc5.xlsx-h_all_v2022_1_Hs_symbols-Unnamed_632
Genes (278): ACADS, ACE2, ADAM17, ADAMTS12, ALDH1A2, ALDH5A1, ANAPC11, ANGPT4, ANKRD28, ANTXR1, APOC3, ARF1, ARHGAP21, ARHGEF12, ARID1B, ARID4B, ARL14, ASIC1, ASS1, ATG5, ATXN1, AURKB, BABAM1, BAP1, BCL10, BEX5, BIRC2, BMP4, BRCC3, BTBD7, C1QC, C4A, CA2, CAB39, CACNB2, CAMK1, CAMK2B, CARNS1, CASK, CASP3, CATSPER3, CBLL1, CCDC47, CCDC8, CCL23, CD164, CD36, CD4, CDC73, CEMIP, CLEC4D, CNOT7, CPNE6, CPSF3, CROT, CTNNBL1, CXCL12, CXCR2, CYP26C1, DGAT2L6, DHX37, DNAL1, DOCK10, DPM2, DRC8, DYNC1LI1, EHD4, EPHA10, EXOSC3, FBXO43, FOXA1, GDI1, GLO1, GMPPB, GOLGA7B, GPRC5A, GPRC5D, GRIA3, GRIK3, GSPT1, GTF2H5, GZMM, H2AC7, HGF, HLA-DRA, HLA-DRB1, HMBOX1, HMGB1, HOXA1, HOXC5, HTR4, ICAM1, ID1, ID4, IDH2, IFNA4, IL1B, IL1RAP, IL2, IL2RB, IL9, ING2, INHBA, ISM1, ITGA4, ITGB4, ITPKB, KCNIP4, KCNJ1, KIF11, KIF5C, KMT2E, KMT5C, LAMA1, LAMA2, LAPTM4B, LARGE1, LHCGR, LILRA5, LRP8, LTBP1, MAP1A, MAP2K5, MAP3K10, MAP3K13, MAPK3, MAPT, MARCKS, MAVS, MCUB, MNS1, MRPL37, MRPL48, MRPS9, MRS2, MRTFA, MTSS1, MYADM, MYC, MYLIP, MYLK, MYO3A, MYT1, NAA15, NBAS, NCAPD2, NCKIPSD, NDUFB8, NFE2L1, NFKB2, NODAL, NR1D2, NR2F2, NR4A3, NTF4, OGDH, OPRL1, OR14J1, OR2AT4, OR6K2, OR8U9, OTC, OTOF, P2RX1, PAPPA2, PAX2, PAX3, PAX8, PCOLCE, PDCL3, PER1, PIGO, PIK3C2B, PIK3R4, PLAUR, PLPPR1, POMC, POU3F4, PPARG, PPM1G, PPP2R5B, PPP3CB, PPT1, PRDM1, PRKCA, PRKCD, PRKN, PSG2, PSMB10, PSMB2, PTAFR, PTGS2, PTH1R, PTPN11, PTPRC, PUM1, RAB13, RAB9B, RAD21, RAP1A, RAP2C, RBM4, RBPMS2, REST, RET, RGS7, RPL26, RPL29, RPS27, RPS6KA2, RPS6KL1, RYR2, SARS1, SAXO6, SDC4, SDHD, SEMA6A, SERPINA10, SF3B5, SHCBP1, SLA, SLC11A1, SLC25A18, SLC33A1, SLC35B3, SLC35D3, SLC39A8, SLC4A2, SMAD4, SMARCD3, SMYD2, SOD2, SORL1, SOX9, SP100, SP5, SPPL2A, SPSB1, SRSF6, ST6GALNAC6, STK11, STK4, STYXL1, SULT2B1, SYNGAP1, TACSTD2, TBCD, TBX1, TENM2, TENT5A, TGFB3, TGFBR1, THBS1, TIFAB, TIMP1, TMEM86B, TNFRSF17, TNFRSF18, TPRX1, TRADD, TRAIP, TRIM23, TSEN34, TTBK1, TTYH1, TWSG1, TYRO3, UBE2J1, UCP2, WDR48, WWC2, XIAP, YBX1, ZACN, ZFPL1, ZNF207, ZNF592, ZNF662

Column: mmc5.xlsx-h_all_v2022_1_Hs_symbols-Unnamed_633
Genes (279): ACTN2, ADAM12, ADGRB2, ALG6, AMIGO1, ANXA1, ANXA6, AOC2, AP2A2, AP4M1, APOH, ARRB1, ARRB2, ASCL2, ATF3, ATP5PB, BCL9, BRCA1, BRIP1, C4B, CA7, CACNA2D2, CACNB3, CALM1, CALM2, CAPNS2, CCDC186, CCL24, CD5, CEACAM1, CEP97, CFLAR, CHAC1, CHMP4C, CHP2, CHTF18, CIBAR2, CLTRN, CNTN2, COG1, COPZ2, CPLX3, CPSF4, CXCL8, CXCR4, DCAF10, DCLK1, DDI1, DGAT2, DIRAS3, DLL1, DLL4, DMRTC2, DPYSL5, DYNC2LI1, EEF2K, EHD3, ELMOD1, F11R, FA2H, FEZF1, FFAR4, FOXA2, FOXH1, FOXP3, FZD4, GDPD3, GHRL, GPAT3, GRIA4, GRIK4, GTF2E2, H2AX, H4C15, HCAR1, HIP1, HLA-E, HMGB2, HOXA2, HOXC6, HSD11B2, HSP90AB1, HTR5A, ID2, IDH3A, IDUA, IFI16, IFI35, IFNG, IGF1, IGF2, IL10, IL11, IL1A, IL1RN, IL2, IL4, ING4, INHA, INHBB, ISG15, ISM2, ITCH, ITGA5, ITGB5, ITLN1, JAK2, KCNIP3, KCNJ8, KIF14, KIFC1, KISS1, LAMA3, LIF, LIN28B, LPL, LRRC8A, LTBP2, MAGI2, MAMSTR, MAP1A, MAP2K6, MAP3K7, MAPK8IP1, MARK1, MAT2B, MAVS, MCPH1, MED14, MIGA2, MMRN2, MRPL51, MRPS23, MRPS6, MTMR10, MTMR8, MYCN, MYO1A, NDUFB9, NECAB3, NFE2L2, NFKBID, NGFR, NLRP2B, NOS3, NOTCH1, NTRK1, NTRK2, NUP62, OPA1, OPRM1, OR10C1, OR2T7, OR8B3, P2RX1, P2RX3, P2RX4, P4HTM, PARP9, PAX5, PCID2, PDE3B, PDGFD, PECAM1, PELO, PFN4, PI4K2A, PIF1, PIGT, PIK3C2G, PKM, PLAA, PLCG2, PLEKHA1, PPARG, PPFIA3, PPHLN1, PPME1, PPP3CC, PRDX2, PRKCG, PRKDC, PRPF40A, PRSS50, PSG3, PSMB3, PSMB7, PSMC2, PSMD4, PTAFR, PTEN, PTPRC, PTPRD, PXYLP1, RAD23B, RAD51, RAP1B, RAPGEFL1, RET, RFX3, RILP, RIMKLA, RIOK1, RNF213, RNF34, ROBO1, RPL27, RPS6KA3, RPS6KA4, RRAGC, RTN4, SARNP, SCARB1, SDCBP, SERPINA11, SGTA, SLAIN2, SLAMF7, SLC1A1, SLC22A5, SLC25A12, SLC35B2, SLC35H1, SLC5A1, SLC5A7, SLCO4C1, SMAD1, SMAD7, SMARCE1, SMG9, SNX4, SOCS5, SORT1, SOS1, SPI1, SPINK1, SPRY4, STAP2, SULT1A4, SURF2, SVIL, SYS1, TADA2A, TARM1, TBC1D10C, TCHP, TENM2, TFDP1, TGFBR1, THBS2, TIMP2, TIPIN, TJP1, TMEM100, TNFRSF11B, TNRC6C, TOLLIP, TP53BP2, TSPO, TUBA1A, TUBA8, UBE2T, UBE3A, UBXN1, UCP3, UIMC1, USP36, UTP14C, VMP1, VPS18, VPS35, VSIG1, ZC3H12D, ZC3H14, ZDHHC11B, ZNF106, ZNF2, ZNF512B, ZPR1

Column: mmc5.xlsx-h_all_v2022_1_Hs_symbols-Unnamed_634
Genes (269): ABHD16A, ACTB, ADCK1, AMOTL2, ANXA11, APP, ARG1, ATP5F1A, AVP, AVPR2, AXL, BAG6, BCL2, BCL2L2, BICD1, BLK, C4BPA, CACNA1A, CACNB4, CALHM2, CALM3, CAMK2D, CAMSAP3, CASQ1, CATIP, CBR4, CCL1, CCL25, CCND1, CCNJL, CD63, CDC25A, CDK5R1, CEP43, CHMP3, CHRDL1, CITED1, CLSPN, COL18A1, COX14, COX8C, CPEB4, CSTPP1, CXCR1, CYP8B1, DERL2, DHRS11, DMAP1, DMRTB1, DNAJB9, DNAJC15, DRC1, DSCAML1, DSE, DUSP29, DYNLRB2, EIF2S2, EIF4A3, ELOVL2, ERGIC3, EXOSC5, FASLG, FBXO11, FBXW7, FCRL6, FOXA3, FZD5, FZD7, GATAD2B, GCNT3, GDF5, GHRL, GLS, GRAMD1A, GRID1, GRIK5, GTF2F1, GTF2H5, H2AC7, H2AZ1, HCK, HES3, HES6, HIC1, HIP1, HLA-F, HMGCR, HMOX1, HORMAD1, HOXA5, HOXC8, HS6ST1, HSD17B2, HTR1A, HTR6, ID1, ID3, IFNA2, IFNGR2, IGF1R, IGF2R, IGFBP2, IKBKG, IL12A, IL1B, IL6, INHBA, INS, ITCH, ITGA7, ITGB6, JAK3, JCAD, KCNB1, KCNJ10, KCNK15, KIF25, KIFC1, KITLG, LGI1, LIMK2, LIMS2, LIN9, LTBP3, MAD1L1, MAD2L1, MAFA, MAP1B, MAP2K7, MARCHF2, MBD2, MCM3, METTL14, METTL3, MMP12, MOSPD3, MRNIP, MRPL30, MRPS33, MRPS5, MSN, MTSS2, MYO19, MYO1C, NANOS1, NANOS3, NAP1L1, NCF1, NDUFB10, NEIL1, NFIB, NINJ1, NKIRAS2, NME5, NME7, NOTCH1, NPY, NR4A3, NR5A1, NTN1, NTRK2, NTRK3, NUPR2, OPRK1, OR1D2, OR2I1, OR2L5, OR4F16, P2RX4, P2RX7, PAGR1, PARVA, PAX6, PBXIP1, PDE7A, PDE8B, PDGFA, PDGFC, PIK3C3, PIK3R4, PINX1, PKMYT1, PLD1, PLEC, PLXNA3, POLR3K, POU4F1, PPAT, PPEF2, PPT1, PRDM1, PRKAA1, PRKAG2, PRR5, PRR5L, PRRX1, PSG4, PSMB4, PSMC3, PTN, PTPRJ, PTX3, RAD51C, RAP2B, RIPK1, RORA, ROS1, RPL30, RPS6KB1, RSPO4, SAP30, SCARB2, SELENOS, SEMA3B, SEMA7A, SERPINA12, SERPINA5, SERPINF1, SGK1, SH2D1A, SH3PXD2B, SLC1A3, SLC24A3, SLC4A10, SLC4A8, SLC5A2, SLC8A1, SLPI, SLX4, SMAD2, SMAD7, SMN2, SOD1, SOX4, SPINK2, SPIRE1, SPMIP6, SPOCK3, SRC, SSRP1, TAF1, TAL1, TANC1, TAP2, TBC1D24, TBX1, TBX3, TCHH, TEK, TFF1, THBS3, THOP1, TIMP3, TINAGL1, TLN1, TMX3, TSPOAP1, UBTF, UHRF1, UQCRB, VAMP2, VPS18, VPS28, VRK3, WDR1, WDR19, ZNF3, ZNF615, ZNF703

Column: mmc5.xlsx-h_all_v2022_1_Hs_symbols-Unnamed_635
Genes (273): ACTG1, AMIGO1, ANO1, ANXA3, AP1AR, APOD, APP, ARHGEF7, ASAP3, ASMTL, ASS1, AUH, AURKAIP1, B3GNT7, BCL2L1, BID, BIRC7, BMAL1, BMS1, BRAF, BRCA2, C1QL4, C1R, C5AR1, CACNA1B, CACNG1, CAMK2G, CASP3, CAV1, CCDC39, CCL3, CCNB1, CD6, CDC73, CDK5RAP1, CENPU, CFLAR, CHD9, CHST2, CPEB1, CRIPTO, CXCL6, CXCR2, DCLRE1A, DCTN1, DERL1, DGKD, DHRS7, DMRTA1, DYNLRB1, EGLN1, EIF2AK2, ELOVL2, ESRP2, FASLG, FEZF1, FOXP3, FSD1, FUZ, GAL, GKAP1, GLRX, GRID2, GRIN1, GRK5, GSK3A, GTF3A, H2BC26, H2BC5, H4C9, HASPIN, HAUS7, HAVCR2, HCN2, HCN3, HIF1A, HIKESHI, HIP1, HLA-A, HLA-F, HLA-G, HMGA2, HNF1B, HNF4A, HOXA7, HOXC9, HS3ST3B1, HSD17B8, HSF1, HTR1B, HTR7, ID4, IDH3B, IFNA1, IGF2R, IGFBP3, IL10RA, IL12B, IL1A, IL4, IL6ST, INHBB, INPP5D, INTS3, ITGA9, ITGB7, JPH3, JUNB, KCNJ11, KIF15, KIF22, KLC1, KLHL31, LEFTY1, LGI1, MACROH2A2, MAGOH, MALRD1, MAOA, MAP1B, MAP1LC3B2, MAP2K1, MAP4K2, MAPK1, MAPT, MARCHF5, MARK4, MAST4, MAVS, MCAM, MDH1, MDM2, METRN, MFSD2A, MGAT4B, MIGA1, MNT, MRPL27, MRPL41, MSX2, MYO10, MYO1D, MYOT, NAP1L2, NCKAP5L, NDUFC1, NFIC, NKIRAS1, NKX1-2, NKX3-1, NME5, NOG, NOTCH2, NR4A1, NTRK3, NTS, ODAD1, OR1F1, OR2A2, OR2G3, OR8B2, ORM1, OTOP2, P2RX5, P2RY1, PA2G4, PALM3, PAX9, PCNT, PDE6D, PDE8A, PELO, PHF14, PI15, PIK3CA, PKN3, PLA2G10, PLA2G7, PLK1, POLB, POMT2, PRDM16, PRKAA1, PRKCA, PRKCD, PRKD1, PRTN3, PSG5, PSMB4, PSMC4, PTBP1, PTK2, PTPRS, PURA, PVR, PYCARD, RAB11FIP4, RAB6C, RAD51B, RADIL, RARA, RARRES2, RASAL2, RBP4, RGPD3, RHEB, RHOF, RHOG, RIPK2, RNASEH2B, RNF6, RNPS1, RPL27A, RPL3, RPS6KA1, RPS6KB2, RTN4R, SACK1H, SCAMP1, SEL1L, SELE, SERPINA2, SERPINF1, SH3RF1, SH3RF3, SHROOM3, SIKE1, SIRT7, SLC25A10, SLC5A3, SLC67A1, SMAD3, SMARCA5, SMPD3, SNCA, SORBS2, SOS1, SP1, SPINT1, SSPN, STK26, STYK1, SYP, SYT17, TAF2, TARBP2, TBC1D7, TESK1, TGFB1, TIMP4, TJP1, TLN1, TNFAIP1, TPPP3, TSC1, TSPYL2, TUBAL3, UBAP1, UBE2F, UBXN1, UCP2, UNC119, UQCRC1, USP29, VPS16, WBP11, WDR26, WDR77, WNT3A, ZDHHC7, ZNF304, ZNF8, ZNF841

Column: mmc5.xlsx-h_all_v2022_1_Hs_symbols-Unnamed_636
Genes (274): ABT1, ACTG1, AGRN, AKAP6, AMBRA1, AMIGO1, ANK3, APOC1, ARF1, ARHGEF12, ARSJ, ARV1, ASB2, ASH1L, ATP8A2, AUH, AXIN1, BAX, BCL10, BCL6, BDKRB1, BLM, BNIP3, BRD7, BSX, C4BPB, CACNA1E, CALCOCO1, CBFA2T3, CCL19, CD46, CDC25B, CERS2, CFH, CHMP4C, CHMP6, CHP2, CNBP, CNOT6, CRB2, CRBN, CST7, CXCL10, CXCL11, CYP26B1, CYP2W1, DBF4B, DCHS1, DOCK10, EDEM3, EFCAB7, EMILIN2, ENAH, ENPP1, ENTPD8, EPB41L5, EPHA6, EQTN, ERN1, EXOSC9, FA2H, FADD, FEM1C, FERMT3, FGD6, FURIN, FXR2, GBA2, GJA9, GLDN, GLUD1, GMIP, GOLPH3, GPAM, GPR137B, GRIK1, GRIN2A, GSK3B, H2BC3, HAUS3, HAUS8, HDAC10, HDAC3, HEPHL1, HIP1, HLA-B, HMGB1, HNF4G, HOXA9, HOXC10, HS3ST3A1, HSPA5, HTR1D, HYAL1, IDH3G, IFI35, IFNA2, IFNB1, IGFBP2, IGFBP5, IL12A, IL12RB1, IL13, IL15RA, IL1B, IL5, IL7, INHBC, IRAK1, ITGAD, ITGB8, ITM2B, JMJD8, JUND, KCNAB1, KPNA1, KPNB1, LAMA5, LCMT2, LEFTY2, LOX, LRRC2, LRRC8D, LRRTM1, LYN, MAEL, MAGOH, MAPK3, MAPT, MARS1, MDM4, MECP2, MGARP, MLXIPL, MR1, MRPL35, MRPL40, MST1R, MT3, MUL1, MYC, MYO1G, MYO6, NAA16, NAP1L3, NDST2, NDUFC2, NECTIN2, NEK4, NETO2, NFIL3, NLGN2, NMB, NODAL, NOTCH3, NOTCH4, NOX5, NPRL3, NTSR1, ONECUT1, OR2C1, OR2G2, OR8S1, OTC, OXT, P2RX7, PAM16, PARP1, PBX1, PDE6G, PDE9A, PDGFA, PDGFD, PFN1, PGLYRP3, PHIP, PIGM, PIK3CB, PLA2G3, PLXNA3, PNPLA3, POLE, POU4F3, PPP1CB, PPP1R12A, PRDM14, PRF1, PRKAG3, PRKCG, PROX1, PSG6, PSMC5, PSPN, PTCH1, PTGFR, PTK2, PTPRD, QARS1, RAB25, RAB29, RAC1, RAN, RAPGEF2, RARG, RBBP4, REN, RGN, RIN1, RNASE2, ROR1, RORA, RPL28, RPL8, RPLP0, RPS6KA3, RPS6KA5, RYK, SARAF, SERAC1, SERPINA3, SERTAD1, SFTPB, SHC1, SHROOM2, SIGLEC10, SIRT6, SKOR1, SLC1A4, SLC38A5, SLC5A4, SMAD4, SMDT1, SMPD3, SNX2, SOCS3, SOS2, SOX6, SP100, SPP2, SSTR4, STK40, STX19, SYT1, TAF4, TBXA2R, TEK, TEKT1, TFE3, TGFB1I1, THOC7, TLL1, TLR7, TMEM88, TMOD1, TNFAIP3, TRAK2, TRIM27, TTYH1, TUBB1, TUBE1, UBE2K, UMOD, UNCX, UQCRC2, USP28, USP44, VN1R2, WWOX, XAF1, ZBTB7B, ZEB1, ZNF322, ZNF705A, ZNF763

Column: mmc5.xlsx-h_all_v2022_1_Hs_symbols-Unnamed_637
Genes (271): ABHD8, ACTA1, ACTN3, AJUBA, ANKRD33, APOB, APOLD1, AQP1, AREG, ARID1B, ARID4B, ARL2, ARRB2, ARVCF, ATF3, ATP6V0D1, ATP6V1F, ATP8B1, ATRIP, AXIN2, BAG2, BARHL2, BCHE, BCL2L2, BPNT2, C5, CAB39, CARMIL1, CATSPER3, CCNJL, CD63, CDC25C, CEP57, CFHR1, CHMP1A, CHMP6, CHST3, CLDN5, CRACD, CRLF1, CSNK1E, CSRP3, CXCL16, CXCL5, CXCL6, CYB5R2, CYP2W1, DENND2B, DENND6B, EPG5, FBN3, FCN3, FIGNL1, FLNA, GDF15, GIT1, GLUD2, GOLPH3, GRIK2, GRIN2B, GSN, GTPBP2, H3-3A, HIF1AN, HINT1, HLA-C, HMGB1, HMMR, HOXA10, HOXA5, HOXC11, HSBP1L1, HSP90AA1, HTR1E, HYAL3, IDE, IFI27, IFNA2, IFNA4, IGFBP5, IGFBP6, IL12B, IL13, IL15, IL1RAP, IL1RN, IL33, IL6, IL7R, INS, INSIG1, IRF1, IRGM, ITGAE, ITPKB, KATNBL1, KDR, KIAA1614, KIF2A, KIF3B, KREMEN1, KRTAP5-9, LAMB1, LATS1, LBR, LEP, MAGEF1, MAP2K7, MAP3K20, MAPK12, MAX, MBNL1, MBP, MCPH1, MED12, MEFV, MGAT3, MIA3, MRPL38, MRS2, MTR, MUC7, MYO7A, NAP1L4, NDUFS1, NETO1, NFIX, NOD2, NOL3, NOS1, NOTCH4, NPHP1, NR2F2, NRBP1, NRBP2, NUCKS1, NUMB, NUMBL, NUP98, ONECUT1, OR2C3, OR3A1, OR4F29, OXA1L, OXTR, P2RY1, PARVA, PBK, PBX2, PCK1, PCSK6, PDCD2, PDE5A, PDE6H, PDGFB, PFN2, PIK3CD, PINK1, PIP4P2, PIP5K1A, PITPNB, PLA2G10, POLR2D, PPARA, PPEF1, PRAM1, PRAMEF12, PRDX1, PRKAA2, PRKCB, PROP1, PSAP, PSAT1, PSEN1, PSG7, PSMB5, PSMC2, PSMC6, PTEN, PTH, PTPN2, PVR, RAB11B, RABL3, RAF1, RANBP1, RB1, RELN, RELT, REPIN1, REST, RHBDF2, RHBG, RHOA, RIOK3, RNASE3, RND2, RNF213, RNF5, ROR2, RORB, RPL29, RPS3, RPS6KB1, RRAD, SEC13, SELENOS, SELENOT, SERPINA10, SERPINA4, SFTPD, SIRT6, SKOR1, SLC12A5, SLC15A3, SLC2A3, SLC30A1, SLC30A10, SLC5A5, SLC7A5, SMO, SOX18, SOX4, SPARC, SPG11, SPOCK1, SRD5A3, STAM, STK11, STOML2, SUZ12, SYT4, TACO1, TAF4B, TBC1D22B, TCTN1, TESK1, TET1, TFRC, TGFB2, TGIF2, TLL2, TLR9, TMEM38A, TMEM38B, TMSB4X, TNF, TPP2, TPRN, TRIM5, TRIML1, TRIP11, UBE2G2, UBXN1, UHRF1, UQCRFS1, URB1, USP30, USP36, USP47, UVSSA, VDR, VN1R3, WAC, WASL, WNT3A, WNT4, ZBED2, ZC3H12A, ZNF22, ZNF844
